Paper: PMC9478359 (part 3 of 3)
Gene lists read by software from the paper's tables and supplementary files (Rummagene). Names were converted to human gene symbols, whatever the organism studied; row order is not kept.

Column: mmc8.xlsx-Supplementary_Table_9d-Unnamed_7
Caption: Supplementary data 8
Genes (1349): LTN1 BIVM-ERCC5 RAB40B FBXO36 BOK GABRG3 TSC2 CATSPERE RHOBTB2 ANKRD12 ZNF346 ZNF836 MAPRE2 S100B METTL4 TARDBP RPS6KA2 POLB NDN SLC7A4 GPSM1 SNCB FLYWCH1 ARGLU1 UVSSA FAM50B KLHL22 LCN12 SRR GRK4 MYO9A NAGPA ZCCHC14 DYDC2 STARD7 GPC5 NFIB FBXL4 QTMAN LONRF1 ATG4B STRBP SHANK2 PDE4DIP ENDOV AGBL4 B3GAT1 GDA GRIN1 GALNT17 KNDC1 SYCE1 DIP2A ISLR2 CHD5 SMIM5 COQ4 MMUT CHMP5 CCDC40 APBA1 RGS7 PDE6B NEDD4L ITPR2 CBLN2 WBP4 LRRC4C SEC14L5 TMEM175 LRP2BP PRELID3A SPAG16 DMTN ZNF70 LIN7C KYAT1 ABHD10 FGFR3 MTMR10 DIPK1C CELF4 FAM219A SLC8A1 ITPR1 PI4KA PRMT2 WFS1 YPEL1 EPCIP SLCO1C1 ARHGAP39 SORCS2 SLC39A12 WSCD1 KIF1C RASSF8 MPPED1 FBXL7 SHISA6 PCDH17 TEFM SGCZ MAPK11 BIVM LRRC24 DENND6B ANO8 PRCD STKLD1 ST8SIA1 RTN4R CBR1 C11orf65 DCDC1 NEIL2 FBXL3 RSPH1 RAP2A SOX8 ZMYM2 GPM6A MAPK7 SUGT1 TSTD2 TMEM121 TAFA5 DLG1 AQP4 PRP4K ING2 TTLL1 CDC37L1 ANKRD34A YPEL2 CPLX1 ZNF333 NTNG2 GHITM DLGAP2 CACNA1B PCP4 NOMO3 TMEM8B PTGR3 OTUD7A PIGG CALN1 PRKN LMNTD1 FAM171A1 SLC25A25 NEFM TNK2 FAM124A SATB2 UNC5A ATP11A LRRC63 FARP2 WASF1 PDE4D DPYSL4 MINK1 APP FOXJ1 MOSMO NF1 KIAA1549L SMIM11 EPN2 DNAJA1 GAREM1 TUBGCP5 UPF3A ZNF782 SORBS2 GARNL3 KANSL1 CABLES1 FAM220A ST8SIA3 DUSP26 NIPA1 SPATA22 MMD2 RC3H2 ARL10 GABRD SEC11C PRIMPOL MPRIP NCOR1 FBXO44 PLPBP LDLRAD3 TRIM17 CAMTA2 GPSM2 KIF1A ENTPD2 KCNJ6 PIGZ ALKBH5 PRR18 DYNLT2B ZNF397 PPP2R2D SLC25A4 TBC1D24 CLU PSD3 BRD4 PRR5L YWHAE C1QL3 EXD3 MYCBP2 CRK C9orf72 POLR2J2 BBOX1 PMP22 ASXL3 GNG13 DLGAP1 CCDC171 NCBP3 KIAA0232 ABCA3 LRRC75A DRC3 ARHGAP32 ZNF718 DVL1 WDR70 SLC27A4 NARS1 IRS2 CCDC102B NPDC1 IFT140 RHBDD2 CYP4V2 BCL9 ELAVL2 MPV17L KBTBD6 TTC19 SIPA1L2 NCAM2 STAM SETBP1 QKI LSAMP KLHL9 ADCYAP1 STUB1 ZNF615 MAP2K4 SOCS6 POFUT3 CACNB2 SHANK3 SLC47A1 KIAA1586 NSD3 ZNF771 MTMR7 SIAH3 ZNF517 ATP13A4 BRINP1 NEFL MYO16 WIPI2 CEP170 POU3F2 EIF4E1B TMEM128 SETD5 DTNA GPR107 YPEL3 APCDD1 GTF2I WBP2 C10orf90 LZTS1 LCNL1 NKX6-2 VPS53 SLITRK5 AKAP8L PGAP4 SPECC1L RAC1 CHMP2B ZNF169 BRD3 TADA2A DNAAF8 LRRC27 DCUN1D2 ZDHHC21 LIG4 ANKRD29 EXTL3 BBS4 CRAMP1 SLC1A1 SPAG8 ZNF528 FNTA YWHAG CDIP1 EPG5 CTNNA3 PRODH EVA1C SMG6 RAMP1 PRPSAP2 MLLT3 SPTLC1 PEX26 SCAMP5 INTS10 ZNF280B GNAZ RELCH ACY3 NFIX CFAP90 GNPTG MTCL1 GLYR1 TMEM235 PPARA NMT2 EXOC2 PSIP1 MYORG CLIP2 DCAF5 CAND2 ZNF264 PPM1B B4GALT6 PRRT2 DGCR2 RAB26 FBXO2 CFAP44 THAP4 MRFAP1L1 ZDHHC2 SNX30 MTMR9 GFRA2 OR2L13 ZEB2 LRRC8A STOML1 CDH20 HLCS MAPK1 ZBTB18 FMO5 FBXO15 GABBR2 ZNF75A NLGN2 LZTR1 TVP23C ANO3 NSG1 CPLX3 RFX3 TESK1 TOM1L2 TBC1D3 SPATA31F3 ZNF717 TSC1 MGRN1 RALBP1 PRDM8 CHRM3 CRMP1 PEX11B GPHN SNURF GNAL SIMC1 MPC1 PEX10 ASPHD1 FN3KRP RBAK-RBAKDN CADPS PRPF18 HDHD2 LDLRAD4 FLCN ZNF83 ZNF596 TARS3 CFAP46 TSTD3P KATNIP RAB12 FBXL18 ANKRD39 THYN1 CCDC146 SS18 SPEM1 TMTC2 SLCO1A2 EIF3C SYNJ1 GRID1 PCDH15 SNTG1 C16orf89 ZNF154 RABL2B ZNF345 MAPK8 KMT2C CNDP2 MORN1 ACAP3 VWA1 ERMP1 STMN4 CHRNB3 NPTX1 KBTBD7 GALR1 BDH1 CIMIP2B KLF13 CCDC181 JAM3 CTNND2 SPATA6L CFAP74 TPRG1L KCTD2 LRPAP1 WDR37 DGKQ KIAA1958 FAM120B TRAPPC9 ZNF616 SYNGR3 ERCC6L2 SFTPC EDNRB NANOS3 USP42 TUBA8 ABCA2 DNAH5 ZNF841 SEC61A2 ULK2 SPRYD7 SLC6A12 ZNF174 LMBR1 SULT4A1 CIDEA DNAJC28 MED9 UNKL GNB1 RBFOX3 KANK1 PTPDC1 PTK2 IGSF9B USP34 ATPSCKMT PTPRN2 PRXL2A ARID3C FAM167A ZNF24 ADAMTS8 ZNF649 WIZ PPP2R2A HGSNAT TNRC6A UBE2QL1 GRIK1 C17orf107 PURG EFCAB6 SLC2A11 SLC35D4 MTRR GLIS3 CC2D1A KBTBD11 UNC13B MINDY3 TCAF1 FBXO16 BLZF1 CDHR1 LCMT1 AFDN UBE2V2 GPRIN1 IPPK CNST MICAL3 UPP2 SLC14A1 CLCN6 LIAT1 COG7 ZNF432 TNRC6C UBALD1 SARAF L3MBTL4 TMEM254 TM9SF2 SELENOO AGAP1 INSYN1 MFN2 RBM33 NRXN1 PDE9A ZNF692 PNMT FAM32A TBR1 PCDH20 LINS1 ZMYND11 NAXD SH2B1 DIP2C TRUB2 ABL1 ZFYVE28 PIEZO2 HEMK2 GID4 PACS2 MAPK8IP2 NDFIP2 VWA3A RNF112 MADCAM1 SPIRE1 MAPK4 ELP3 TXNL1 GRID2IP ADRA1A TBC1D20 APBA2 ZC3H8 RNMT OMG RANBP6 C6orf120 KIAA1191 PIANP BBLN ZC3H13 DLG4 TAFA4 GALNT11 CRYZL1 ABHD17B XPA SLC1A2 ZNF613 PCDH9 PAGR1 TMEM240 TRIM13 NAA60 CACNA1A MTUS1 SETD4 ZNF510 ZNF549 ATP4B SRRM2 KRAS TTC3 SLC25A11 CDC14B NSMF WDR45B ROGDI TMEM94 PTPRM ADCY2 AKNAD1 TIMM21 C6orf118 GET1 PHF10 AP3M2 ROPN1L PRKG2 PEX14 ASPNAT PNMA2 TMEM121B FOCAD PDZD2 AIRE TSNARE1 INF2 ARHGAP44 SLC45A1 DGCR6 PNPLA7 NSUN6 GALC KDM5A PLAAT1 VPS37D ADAMTS13 RGS11 DDHD2 CHRNA7 GTF2IRD2B CIAO3 PMS2 CHODL EHBP1 SPMIP6 ARL17A POLR2J3 SCCPDH VAMP1 HIP1 CDH7 ZBTB26 PER3 ZNF205 ERLN HSPA1B GPR21 PANX2 SNCG SYNRG FBF1 FRMD4A CPLX4 TRIO PCCA SOX5 WDR7 PRKACA ACOT7 CAMKK1 ZNF398 ANKRD65 FAM149A RNF152 SLX4 BMERB1 INIP ULK3 ING5 SOX21 GOLGA7 CNTN4 GRIN3A PNISR TSHZ1 CDH19 PTK2B ASRGL1 DLEU7 TIGD7 ADGRD2 FN3K JAKMIP1 MGAT4C KCNJ12 ATP6V1A HMOX2 ZFP37 ZSCAN30 IFT38 DNASE1 SLC39A11 CASKIN1 CCDC180 SPNS2 MOB3B LDB3 CRBN TUBB2B PLEKHA5 PCSK6 SNAPC3 SMIM18 FOXK1 PCGF3 GSG1L PNOC COX20 MSRA SLC24A2 MCF2L PPP2CB MLC1 ACBD7 SBF1 SLC4A10 ZNF500 GGA3 FNDC3A NDUFA10 PPP1R26 DPP6 MTERF4 EPS15L1 GAP43 RNF20 MPDZ PTPRT ATP2B2 ETNK1 USP31 MTOR STOX2 NINJ2 ARHGEF10 ZFTRAF1 DNAI1 HR KCTD4 NEURL4 TMEM278 HS3ST4 SENP8 LMTK1 NME7 SEZ6L2 SDCCAG8 SOD1 SH3GL2 PIAS2 CCDC25 MDGA2 KDSR FAM234A GJB6 GABRB3 PIK3C3 DCTN6 MBD1 CCSER1 TRPV1 CCSER2 MKRN3 KIF13B MT1X NACC2 RNF170 PCM1 PRRT3 SYT4 HACE1 DLG2 RTTN MICU3 ZNF567 PCDH8 MAPK8IP3 FHIT UBE2O SYNM NAPG TJP1 RNF216 NEO1 SPIDR ZNF548 SLC6A11 NBEA PTGDS NPRL3 MCHR2 DOCK5 PPP6R2 HMBOX1 CIMAP1D BCL2L13 CHL1 ZER1 DCT ADGRL1 OLIG1 VAMP4 DNAI7 MSANTD1 SLAIN1 RRAGA SLC45A4 KIAA1328 BANP MAPKBP1 GRP TDRD3 OR7A5 TMOD1 DOC2A HOOK3 NLGN1 SH3GLB2 UBE3A PRKCB ZBTB6 PLCH2 PNPLA5 SAMTOR METTL16 OLFM1 PRKCZ KIFAP3 IFT54 CNDP1 ENTREP2 C17orf100 ASB13 USP22 TNKS RNF38 C9orf85 CLSTN1 C2orf80 ITIH2 RADIL HID1 ANKRD45 KIF5C GSTT1 AKT3 ATXN1 RALGDS HERC2 LMF1 ZNF772 ZNF347 PAQR4 TMEM17 KLHL1 PHYHIP NOMO1 RNF144A NXPH1 PKD1 PDXDC1 MCPH1 ALMS1 NCS1 CCDC127 ZNF790 CAPN10 PITPNM3 GABPA RTL6 CYP2E1 PDHX TRMT1L UBE2K SGSM2 FMN2 MGAT5B ZNF624 ZKSCAN2 SCRT1 C2CD5 CRELD1 PTPRD NPC1 HSPA13 PIGL CFAP299 NKAIN2 LHFPL4 NPR2 ANKRD36 FBXO10 ACAD8 UNC5D NRG3 CAB39L KCNT1 MYT1L NFX1 PACRG SCN2A MERTK JAKMIP3 SNX19 GNRH1 XPO7 RAB11FIP3 RAB36 EXOC7 ELP4 RBFOX1 BRD9 SSPN OSBPL1A CRYL1 BAIAP2 VPS26B ZNF737 GRAMD2A ATP6V0C EXOC3 ANKRD18A RIMBP2 SMARCA2 GLUD1 CELF6 BCL11A ORC4 PTPN9 ZNF626 CDK11A PLEKHG5 MBD5 C21orf91 MAP1LC3B AUTS2 ZNF212 ADIPOR2 MRO TMTC4 KDM4C UQCRC2 SLITRK1 ZNF484 GLS RAI1 CEP104 RCBTB1 SLC6A13 NPIPB5 AMPH TTC34 KCNA4 TVP23C-CDRT4 ADAM28 TRAPPC11 RAD52 RUSC2 CEP19 SLC20A2 ANKS3 PANK4 TPPP DNM1 AFMID NOL4 DNAJB5 ERC1 RFX1 RNF208 FNBP1 SLC22A23 LZIC GABRA5 TMEM266 TEKT1 IFT22 APTX INPP5A BRD3OS ZNF577 CYP4F11 NPTN DNAH17 VLDLR SPTAN1 FAXC ZNF697 MIB1 WNK2 MPI ZNF248 ADARB2 LINGO1 LIMK1 GNE UBE4B DCTN5 TIAM1 STX1A TUBGCP6 POMK PRRC2B SRD5A1 PRR7 DCC SHISAL1 EPB41L3 ATP1B1 SRRM3 FGF12 SUCLA2 FBXO3 TUSC3 NETO1 RABGAP1 PRPF8 TAGLN3 MPHOSPH6 ZNF17 MEX3C SLC35A5 MBNL2 HSPA1A ZNF862 CAMK1D SCNN1D CPLANE1 RBM11 AKAP10 AGPAT3 PHF21A DISP3 OGDHL ZSCAN32 LYSMD4 TUBB2A PPP6C BCR CCDC144A ZNF614 FAM219B WNK1 PEBP4 DNAJC24 FAM178B SLC25A51 ADD1 RTN4RL1 RSPH14 TAOK2 WDR17 CSMD1 PHLPP1 DTNBP1 UBB FBXL14 CRAT FBXO45 ZDHHC8 PREPL HAGH GTF2F2 HS6ST3 SNX25 ARHGEF7 EIF4H RHBDL1 ZNF34 SNRPN DNM3 JPH3 PDIA2 MGA ZNF610 KCTD1 NALF1 MRFAP1 RAB11FIP4 FAN1 SPATA4 CABIN1 SLC13A5 FGFRL1 C2CD2 TCF4 DNAJB6 TRMT9B HTR1E ZNF236 FGF20 HIRIP3 CNTN6 PPP2R2C ATXN10 NRN1 FRMPD1 CTIF NDRG2 OLIG2 SPATA6 FGF14 POLN SLC41A3 ST8SIA5 NRG1 TRIM44 IMPACT ZNF461 CPNE9 DZIP1 ACER2 RALYL ZNF853 KATNAL2 TAFA1 SENP5 ITSN1 HES6 CACNG3 CAMTA1 TCP11L1 ADGRA1 SLC47A2 SON SCARA3 MAPK3 TRPM3 HMSD FAM161A ARID1B EML1 GAS7 PDPK1 NPB ZNF519 GLB1L3 RGR DPH1 NELFA FBXO25 ZNF783 RIT2 PVALEF ANKRD23 ZNF721 RERE RORB CEPT1 DPYSL2 ACVR2A NEIL1 INSYN2A TPGS2 CREBBP ARK2C C19orf44 HTR5A ZDHHC23 RGP1 MNT TBC1D13 CALY SLC25A18 LUC7L ATP7B TMEM231 ATP6V1E1 ADAMTS17 CDR2L CFAP96 ZNF451 BRWD1 TRAF6 CDK11B ARHGDIG DNAH9 ABR CFAP53 CCDC191 USP40 PRDM10 LPIN2 AJAP1 CSTF3 DYNC2I1 MT1G ZNF396 SLC29A4 UBXN7 UFSP2 TACC1 MEF2C TBC1D14 BRD10 GPALPP1 ZNF425 DOCK9 SLC5A11 VAPA CACNA1C KPNA3 MACROD2 NALCN MEF2A DSCAM PITPNA CDH9 STK32C ASPA GDPD1 ENHO TMEM50B HABP4 AKAIN1 MAPT NTM NBPF12 IFTAP WWOX KAT6A NPM2 NRIP2 MBP ALDH1L1 DRC11 HTT LLGL1 ZNF532 ASTN2 CD200 LRTM2 DENND1A METRN PHF2 POLI FRMPD2 PAX6 RNF157 HSPA1L CLDN10 RAB40C ANKFY1 ZNF25 CRHR1 SPECC1 PRB2 CNTFR GRAMD1C ING4 PARP6 ZBTB20 TRIM65 ADGRB1 OTOS DOK6 AIFM3 FZD3 SH3BGR IMMP1L BAIAP3 FBXO31 CLN8 TRMT10B JAM2 RABL6 CSGALNACT1 ZBTB44 CCDC110 DOCK1 PPP1R7 GK5 ZC3H6 LINGO2 CHRNA2 RBM26 ZNF141 MPPED2 TCP10L ZNF629 KCTD13 PDE10A TRPV3 BAG4 CFAP184 CORT XKR6 KIFC2 ZNF883 TLCD3B CTBP1 MT1F KIF1B INCA1 OPCML MARK4 TSPAN13 GBA2 DCAF10 DNAJB1 RPRD1A BCO2 OGG1 ZNF350 CASTOR2 CAMSAP1 CHAT NICOL1 ZMAT4 PCNT FER1L5 EME2 SPRY2 ANKRD30B FBXL16 WHR1 ETFRF1 ENPP6 ARL14EP R3HCC1 ENOX1 LGI3 RGS12 FAM81A VN1R1 COPS8 C18orf32 STK25 OPN4 MARF1 PLD5 BHLHE41 ZNF287 CLUL1 PAOX CCDC183 PAFAH1B1 DBN1
